Paper: PMC7116257
Source: Rummagene, which extracts columns of genes from supplementary tables. Genes are given as human symbols even where the study used another organism, and not in the table's order.

Column: EMS83213-supplement-8.xlsx-Table_S6-Unnamed_9
Caption: many potentially with specific isoforms (summarised in Table S5 and presented in full in **Supplementary Table S6**)
Genes (16): ARHGAP27, C1QTNF4, CRHR1, EXOC4, FAM167A, FNBP4, IP6K2, KANSL1, MAPT, PINX1, PLEKHM1, PTK2, SLC39A13, SOX7, SPINK9, XKR6

Column: EMS83213-supplement-2.xlsx-Table_S1-Unnamed_11
Caption: We detected 46 loci across the genome with p < 5x10-8 (Figure 1 and **Table S1**)
Genes (18): ARHGAP15, CELF4, DCC, EPHB1, EXOC4, HIVEP2, HTR4, LRP1B, NEGR1, PLCL1, PLCL2, PTK2, RANGAP1, RARB, SLC7A11, SORCS3, STK24, TCF4

Column: EMS83213-supplement-4.xlsx-Table_S3-Table_S3
Caption: 244 significant genes were detected by MAGMA (**Supplementary Table S3**)
Genes (171): ABHD14A, ABHD14A-ACY1, ABHD14B, ACY1, ALAS1, ALS2CL, AMIGO3, AMT, ANKRD28, APEH, ARHGAP15, ARIH2, ATRIP, BOLL, BSN, C3orf18, C3orf62, CACNA2D2, CAMKV, CAMP, CCDC12, CCDC51, CCDC71, CCR1, CCR2, CCR3, CCR5, CCRL2, CDC25A, CDHR4, CELSR3, CIMIP7, CISH, COL7A1, COQ10B, CRIPTO, CSPG5, CXCR6, CYB561D2, DAG1, DALRD3, DAZL, DCAF1, DHX30, DOCK3, DPH3, DUSP7, ELP6, FBXW12, FTCDNL1, FYCO1, GALNT15, GMPPB, GNAI2, GNAT1, GPR62, GPX1, GRM2, HEMK1, HSPD1, HSPE1, HSPE1-MOB4, HYAL1, HYAL2, HYAL3, IFRD2, IHO1, IMPDH2, INKA1, IP6K1, IP6K2, IQCF1, IQCF2, IQCF3, IQCF5, IQCF6, KIF9, KLHDC8B, KLHL18, KYNU, LAMB2, LRP1B, LRRC2, LSMEM2, LTF, LZTFL1, MANF, MAP4, MAPKAPK3, MARS2, MOB4, MON1A, MST1, MST1R, MYL3, NBEAL2, NCKIPSD, NDUFAF3, NEGR1, NGLY1, NICN1, NME6, NPRL2, OXNAD1, OXSM, P4HTM, PARP3, PCBP4, PFKFB4, PLCL1, PLCL2, PLXNB1, POC1A, PPM1M, PRKAR2A, PRSS50, PTGER3, PTH1R, PTPN23, QRICH1, QTMAN, RAD54L2, RARB, RASSF1, RBM15B, RBM5, RBM6, RFTN1, RFTN2, RHOA, RNF123, RPL29, RRP9, RTP3, SATB2, SCAP, SEMA3B, SEMA3F, SETD2, SHISA5, SLC25A20, SLC26A6, SLC38A3, SMARCC1, SPINK8, TBC1D5, TCTA, TEX264, THRB, TLR9, TMA7, TMEM115, TMEM89, TMIE, TOP2B, TRAIP, TREX1, TUSC2, TWF2, UBA7, UCN2, UQCRC1, USP19, USP4, WDR6, WDR82, XCR1, ZEB2, ZMYND10, ZNF589, ZRANB2
